Gene lists read by software from the paper's tables and supplementary files (Rummagene). Names were converted to human gene symbols, whatever the organism studied; row order is not kept.

Genes (5): CLIC1 C6orf47 MSH5 BAG6 PRB3
Column: fpls-03-00116.nxml--LG
Caption: Seven SSR markers previously developed in peach, almond, and sweet cherry (Table **3**)  SSR primer designation, sequences, annealing temperature (Ta), linkage group (LG), and referencesG6G2G1G7G3G4

Paper: PMC3382262
